Paper: PMC9241446 (part 22 of 50)
Source: Rummagene, which extracts columns of genes from supplementary tables. Genes are given as human symbols even where the study used another organism, and not in the table's order.

Column: DataSheet_1.xlsx-Supplementary_file_1-Unnamed_51
Caption: R-packages limma (28) and clusterProfiler (29) respectively. The gene set libraries for GSEA ( **Supplementary File 1**)  Gene set library for GSEA  Click here for additional data file
Genes (895): LATS2, DNM1L, ANXA1, DCC, ACER2, CTTN, ELL, FGB, GSPT1, PTK2, BAALC, HPR, SIN3A, MAPRE3, EXOC4, DBNDD2, RUVBL1, EQTN, HSD17B2, MON1B, CORT, ACTL7B, ATP5MC3, PPP1R10, ZNF383, GAPDH, PRKAR1B, RNF167, EIF2B4, CENPX, PPP3R1, CNGB1, CCL25, MMP10, MRPS15, PRKACA, LONP1, TNNT2, STAT3, PPARGC1A, CNP, PRKDC, RPL39, FSTL3, ORMDL1, IL23R, NR1D1, TFRC, WDR43, CARD11, ABT1, GADD45A, RPL39L, FCGR2B, NSMCE1, KANSL3, RBL1, ABCA8, NUMA1, SEC23IP, GRAP, ODAM, RPS20, PLA2G4D, RAG1, SMU1, KCNMA1, SLC16A4, IL20RA, TOPORS, MRPL30, NEK2, TRAPPC6A, EXO5, CPT1C, DDX5, PDE12, MET, CYP2B6, SH2D6, CCL1, TIRAP, COL4A1, INS, UBA52, FGFR3, ATP6V0E2, SELE, DUSP26, IL10RA, ALOX5AP, FZD8, ECSIT, OMD, TNFSF11, INTS3, FGFR4, EEF2, GADD45G, PROK1, COX6A1, PTAFR, DCN, JUND, F11R, OSBPL8, SPRR1A, ADH7, HNRNPLL, EXOSC2, PCDH15, AAAS, EZR, NHERF1, ALKBH7, DMD, TPD52L1, AQR, TGIF1, IL1RAPL1, FOXB1, SAE1, ARHGAP10, CACNB3, FARP1, PARP1, M6PR, MBOAT1, BBS12, FOLR2, PIP5K1C, POMC, THEM4, CREBBP, IFNG, THOC1, OR7A10, NDUFA1, SGSH, ARRDC4, SLC30A1, CRIPTO, RPL3L, TSPO, CCL4, SMOC1, TRAF1, AP1S2, RIMS3, PKDCC, SLC38A5, TBL2, PSMD5, PYM1, CUL1, SLC17A8, VASN, CCL7, AKR1B1, CTBP2, IRS1, TLCD1, MYOM3, BCO2, PHKA2, IKBKB, VASP, ZP4, PLCB3, GNS, CCKBR, PRKD2, KIF2A, ZC3H12A, H2BC12, RAB10, AKR1C1, INSL6, TAF8, CYB5R2, FGF13, RRP8, NUB1, TMEM225, SERPINF2, NPM1, FLG, POLA1, APOH, SLC26A2, SLC38A4, INHBA, COG7, OPLAH, OSBP, HBEGF, TCF3, CCDC88B, RPAIN, H4C3, ANAPC5, EPB41L4B, FOS, DDX11, STAM, RIC1, SETX, STRN, RAB13, CCL5, SYT9, MC1R, C5, HTR7, PKHD1, AVPR1A, MINPP1, LTBP4, SIX4, IMMP2L, CFAP61, FGG, LTF, BHLHE40, PARP4, MAVS, PAQR3, POLD1, PHC1, MAP2K5, WNT10A, RNPS1, NUP88, PRND, NSF, FGFR1, FKBP15, ZNF16, ZNF304, ZNF804A, SLC25A12, SLC35D1, FLOT1, UPK1A, ATP5F1C, ACAA1, AKR1C3, C1QTNF1, ARL13B, MYDGF, UQCRB, SYS1, ABCA1, VAMP8, INHBB, HES1, MAP2K1, LAMA5, VEGFA, JAG1, FYN, STUB1, NKX3-1, ACE2, CACUL1, PADI4, TAB2, ZFPM2, TNFRSF1A, GABRA5, HLA-DRA, ENG, GOLGB1, FOXO1, MBD4, RPS27A, MAD1L1, MAPK9, HMOX1, ACTR2, STMN1, MT-ND1, TIMM10B, NR4A2, RORB, GNLY, MSN, POLE, ELMOD1, GORASP1, SNW1, CPM, ADIPOQ, CCNQ, MAP2K2, PGM1, SNX17, NDST2, NEK4, TRAF6, CACNG5, PICK1, FGF18, PNPLA3, INSR, GRIA2, DLG4, EVI2B, SCYL2, OR9G4, PTH, FHOD1, NEDD4L, KCNJ11, RAB3A, PIGW, BRAF, DUSP5, PLP1, WNT3A, XRCC1, GRIN2A, FBLIM1, TSPYL5, CD79A, CDC42EP5, LDLRAD4, NFIB, TRIM35, CFTR, CDK5RAP1, PLA2G4B, LARGE1, LEPROT, UBB, PLA2G1B, CAPN2, KIFC3, CCR1, SEPSECS, NR0B2, WRN, FUZ, LYPLA2, RGL1, ARSH, ARFGAP3, UBE2J2, EPHX1, ZFYVE27, CCNB1, IL6R, IL10, POLR1C, GMFB, EXOSC10, OCLN, MDM2, C2, NR1D2, RPS25, KCNJ2, GALR3, BIRC7, RAC2, MAP4K2, ARHGEF19, MFF, PSMA6, ZNF24, CDKN2A, TRAPPC2, CIMAP3, RAB12, PLK3, FNIP1, PRDX2, COPS7B, ARHGEF26, BTK, ICAM1, PADI2, DCUN1D3, RECK, SERPINB13, SRMS, CLN6, PDCD6IP, VPS37C, TRIB1, PDE2A, SUPV3L1, SLC30A3, YTHDF2, EPGN, TWIST1, SLITRK2, BARD1, PECR, RAMP2, ATP6V0C, SLCO2B1, BBS1, RCC1, IPO11, SLC17A1, SLC38A1, ATP6V0A1, CCT7, TMEM115, XRCC2, ATF4, NPM2, CCL2, CNN2, MLXIPL, RPS21, BECN1, KMT2D, CAMP, TRMT44, CMPK1, BMF, PRSS41, EIF4E1B, GSTM1, GAB2, XBP1, SPRY1, FBXL2, CBLL1, KCNJ8, PYCARD, HADH, SERPINB3, MAN1B1, PSMB4, GEMIN8, FGR, PRELID3A, PROC, GREM1, NFE2, GPR157, VPS37A, PIK3CD, USB1, P2RX7, PTGES3, PRKCD, NOTCH1, AIP, KYNU, TCF19, SLC15A1, GALNT13, MYO1D, UNC5B, NDUFAF3, CAMSAP2, ABCC8, BRIP1, MRPS12, TCL1A, USP10, CD1D, MUCL3, THBS1, PARP9, GGT1, GRID2, POLI, SIAH1, LINGO3, FABP1, SMAD1, BAG5, CLN8, GATA4, RNF212, ANXA2, ATP5F1B, SLC6A9, KLF12, POLL, UFL1, ACE, BLTP1, SLC6A7, TRIM34, IGF1R, TSLP, COMMD7, APOC2, DOP1B, ROBO2, CARD16, MT4, IFT54, ERCC5, AKT1, GRB2, RPL4, PDGFB, PTK2B, B3GNT3, STK26, ASIC2, GRK5, RAP2B, NOS2, GABARAP, FGF19, LAMTOR3, RHBDF2, E2F8, SERPINB7, THUMPD1, PATL1, DGKQ, ATP2B4, MRPS16, SIGMAR1, JUN, CRHR2, BORA, HEYL, PSMA3, OR7C1, REEP6, CEP57L1, PLA2G4E, CXCL8, MGAT3, SPI1, PSMA7, NR1H4, RPS6KA5, ALDH1A3, TP63, ARHGAP4, SCN1B, RYR2, PRKCB, AMPH, EZH2, VCL, MDH1, JUNB, SERPING1, SYAP1, CDT1, H2AC12, PRKCA, IRGM, GDF5, FZD9, SYMPK, MTHFR, HTRA3, SMAD4, ODF2, TNFSF14, HDAC5, SALL1, IL4R, USP51, PSMA5, P4HA1, PFKFB4, STAT5A, ITGB2, CFH, AK1, PPP4C, KSR1, LPL, GSTM5, CCN2, FGF10, BCL2L2, CPLX2, BIRC3, SOX9, TPM1, IGF1, PCBP1, GSTP1, CREB3L4, PSME3, TPR, CRHR1, PRKD1, STRADA, SOX4, ITM2C, USF1, GNB4, NUP62, TPCN2, USP19, KCTD17, OR2J3, PRDX3, MYOM1, NRARP, CDC73, GTF2H1, SESN2, GNG8, PGA3, DACT1, PLCG2, ST18, PSME4, IPO13, NFYB, CSF1R, PRKAG2, RNF111, RPL6, ZMAT3, ATP6V1D, ZDHHC22, VIL1, DAD1, TLR2, TPX2, ARSK, NCOA6, MTCL2, PDIA5, AJAP1, FIGNL1, DIS3L2, NR0B1, CSNK1E, PICALM, UNC119, ARHGEF18, CLEC6A, IL1B, RANGRF, DDB1, SLC27A5, TACR1, KRAS, ZNF264, FGA, INPP4B, FSCN1, DLL1, ROPN1L, DEFB104A, RPS27, CBFA2T3, RAPGEF2, SHOC2, RHOB, SSH2, RAET1G, ZFP36, SMAD3, PPIP5K1, TMEM190, TRIM71, RALGDS, MACROH2A1, CUL4B, MRPL12, TXNDC11, CHST4, RPS24, BCL10, SUGP1, AR, HSPG2, XRCC6, SYT1, FHL3, MUS81, TACR3, CPAP, NEDD4, DEFB114, MRPL11, TIMP1, PXYLP1, ARF6, CACNB4, CDH11, UBD, BAK1, SAMD14, EFNB1, SUZ12, KCNMB3, DDB2, GLRB, FZD5, SLC8A2, ASPSCR1, HTR6, CCL19, DEFB103A, ADPRHL1, CHRD, MAP2K4, GLE1, NCF2, UBC, BIRC5, TWIST2, ARL1, PSMA2, SULF1, ERAL1, RPP40, GATA3, CYP27B1, PSMD8, SMS, IL12B, PRKCG, RBMX2, PLK1, SOX17, FOSL1, CEP43, INPP5K, TDP2, SMAD7, AIDA, NMUR2, MYLK, DECR1, FZD6, RAC1, GPM6B, DSP, RAD17, SYK, NKX2-5, INSL3, CLEC16A, PLCG1, GSTT4, TCAF1, CETP, ARL3, PARP16, INPP5D, NOS1, RIPK1, SGSM2, NR4A1, RANBP1, TP53BP1, IER5, BTRC, GSTK1, SRD5A1, E2F1, PGA4, GNB5, RPA1, AKT2, ALAS2, DCTN1, ESR1, CYP8B1, TP73, CAND1, TBK1, RIPK2, SPPL2B, SDCBP, HTRA2, TSG101, WNT7B, ATP6AP1, WNK1, ST6GAL2, ATRX, MCOLN1, NPEPPS, IRF4, ANGPT2, LSM7, EP300, NFATC2, GALP, TTLL8, MYLK3, HAUS2, PSME2, POM121, RPL41, IL2RG, PRG3, STOX1, FN1, CAMK1G, HPN, EMP2, CD3D, SLIT1, ATP13A3, MDM4, SPRY2, BAZ1A, XPC, SV2B, PSKH1, INSIG1, RAPGEF6, ZSWIM8, TRIB2, FLRT2, PSMA4, CACNB2, VAMP1, BCL2L1, CDC27, MICU1, STX5, PDGFD, PLA2G12B, RBPMS, ADRA2B, LGMN, PDGFC, SSPN, CDH15, BMP2K, IL12A, CHMP2A, PIK3R1, ABL2, MCEE, TAOK2, ENO1, PGF, GPR75, ARIH2, SF3A1, SOX8, H2BC11, TMEM237, HDAC8, COL4A3, POP7, APOE, DDOST, SFRP1, APOB, VAMP7, WNT7A, NECTIN4, PLCB1, THOC7, TBC1D3C, KRT39, ALKBH5, PTEN, PCDHB14, CPB1, SLC27A6, NOP10, GTF2H2, DAPP1, EIF3E, DAB2IP, ZNF335, ATP6V1A, CLP1, GOLGA2, DTL, ANKH, REL, KCNQ1, NEUROD1, DYNC1I2, VAMP2, CARD9, BMP8A, PMAIP1, GML, CTSB, PLPP1, ATG2A, HOPX, POLR2E, ANO7, RTKN

Column: DataSheet_1.xlsx-Supplementary_file_1-Unnamed_52
Caption: R-packages limma (28) and clusterProfiler (29) respectively. The gene set libraries for GSEA ( **Supplementary File 1**)  Gene set library for GSEA  Click here for additional data file
Genes (883): CGA, USP15, TP53BP1, LSM6, EMP2, ZNF26, PTPN11, TFRC, MAP2K7, ATP13A4, CCDC88A, SLC6A18, PLAAT3, IGFBP3, HAP1, OR10R2, ATRAID, CALHM1, KCNIP2, VNN1, MTERF4, WASL, SDC2, SEMA6A, IL17F, RPL3, SLC6A5, SGSM1, UBE2J2, PDHA1, LETM1, COX6A1, ANXA1, PARP14, NDUFS8, FST, BEAN1, MANBA, CEBPA, CFAP54, CBR1, PAFAH1B1, DECR1, F13B, ANGEL1, INTS5, PPP1R10, NUP155, PRKCE, CYBA, IL12B, OGDH, VPS37A, TNNI3, MEN1, PPP3R2, GOLGA6B, ABCA1, SREBF1, GPLD1, H2BC9, INS, DBF4B, THEM5, IGSF11, RAB5A, TNFSF12, ETAA1, GAB1, CDK5RAP2, TRPC3, TIMM17A, ABCE1, RPL3L, KMT2C, GADD45B, ALX1, CD46, EDN1, ABTB2, AHSG, ATP8A2, SCGB2A1, WDR55, MMS19, TAOK1, MYOM2, POLD2, INHBE, GDF7, BACE1, KPTN, NDUFAB1, YTHDF3, NOP56, RHOH, IDH2, PAEP, TGFBR1, GTSE1, RHOBTB2, BCL2L1, ARL6IP5, MAPK8, PICALM, FZD1, RAB14, ITCH, RPL5, BAG4, SLF1, EP300, TDRD12, BTRC, IGF2, CTBP1, PTK2, MCHR1, ARL6, MRPL49, CYP2A13, BTK, NEK7, TP73, FBLN1, PID1, IPO5, COL2A1, ERCC2, BECN1, ARHGAP18, EDRF1, LMAN1L, B2M, ATP5MC2, APC2, NFATC1, SRC, LPL, PNOC, FGF1, LAMTOR2, IFIT2, STAT2, STOML2, TAOK2, APCS, IL20, SRMS, TRIM68, CHRD, COX7A1, ITGB2, SOX8, INO80C, ADRA2A, CCL14, CSNK1E, ADORA1, REV3L, MPST, BAZ1B, PRKACA, VNN2, SCYL2, SUPT4H1, MRPS9, IFI35, EGR1, GPM6A, KCNMB1, CRYAB, KCNJ3, ALDH3B1, PSMD4, SMAD1, VPS37B, NMUR1, GNB3, NTNG1, CAMSAP2, MAP3K12, H4C14, ZFPM1, HMCN2, ABCA6, CS, TRIM36, TPI1, KCNMB2, SRGAP2, CCL1, PDE1B, F2, GAPDH, NKX3-1, MMP13, SLC27A5, KIT, SELP, CHST1, EGLN1, PTPRE, MORC3, MRPL39, NUP153, PLA2G2E, SEMA3A, GADD45G, TAF10, NUDCD3, NDUFAF4, TLR1, OPN1MW, FASLG, RPS12, COX19, THEM4, CXCR2, ARPC3, ACSM4, RECQL4, GABARAPL1, SLC2A4, ATG2B, NLRP7, BRAF, PGA3, RPL18A, NR1D2, KAT8, GNG7, TIRAP, HECW2, ARHGEF16, STOX1, RANBP3L, GSDMB, PRDX4, ANO8, MGAT1, NUP188, BIRC6, EEIG1, RNPS1, LEFTY2, CERS1, ERMAP, PPM1A, PRODH, EHD2, GDNF, JAG2, CD1C, MAP2K3, CREBBP, DLG2, ARHGAP5, ANAPC5, DLG4, CDC42, CD44, AMH, SOD2, RAC2, RYR2, EIF2AK2, GMIP, LCMT2, USH1G, NOTCH2, ARTN, ZNF253, OPHN1, RAE1, CRK, PPT1, PSME3, SOX17, ACADS, PLCB1, LIF, PPP1R9B, KDR, MTHFS, GRM1, SLMAP, P2RX6, NEK6, ATP2B3, ACAA1, CDH18, GDF2, BEX4, CSTA, PRDX1, BAZ1A, RFC2, GPX1, DUSP1, GALNT14, XIAP, JAG1, PDK3, RFTN1, FHIP1B, TPR, MAP3K11, GABRA4, RCC2, DOCK7, PSMA5, NR1H3, MAGED1, WRAP73, NFKB1, CDH19, CSTF3, FLI1, CTAGE4, AASS, CLCN4, FZD5, NET1, SLC25A10, MC5R, RPA1, BIN3, C5AR2, GORASP1, NOP53, SYNRG, MEF2C, INSL6, NOP10, CYP27B1, ARRB1, TUBB, SIVA1, CANT1, ETS2, ALDH1A2, PSME1, TMTC3, SLC20A1, SRPK3, VASN, IRS1, PROC, ABL1, LIPE, H2AC11, OFD1, BTC, ANGPT1, MRPS17, SPRY1, ABLIM1, RPS25, ZSWIM5, RAC1, PSMA7, RAB12, DHCR24, ADAMTS12, SCAMP5, EZR, RIMS1, IL27, IGF1R, IRF5, HLA-DQB1, TRPC5, IL1A, RFFL, TAB3, GRPEL2, JAK3, PRKDC, PIAS1, AKR1C3, GGT1, AGFG1, RHEB, EYA1, TRIB2, RAB40AL, NUDT21, EYA3, ENOPH1, ALDH3A2, CCL5, TRAF3, DDX54, EPHB1, INPP4A, NFYC, WNT10A, UBB, TBK1, GABARAP, PRMT5, EIF3C, CCDC22, FBXO4, KLF10, REEP6, PSMA8, EHD1, HAUS5, SMAD3, PRNP, FGG, PTPRC, UBE2J1, FGF10, TDP2, LAMTOR5, FOS, PRKCA, NDC80, DEFB118, HDAC4, SIPA1, CIRBP, PIN1, FGFR1, EHD3, POM121, FAM13A, WARS1, PODXL2, AVPR1B, ZBED3, CCR1, RIMS2, PRKAG2, HSP90AA1, WWTR1, CLRN1, NUP62, BBS10, ANAPC13, ZMAT4, KCNJ12, TADA3, TRAF6, VCP, SLC24A3, SYT8, ITSN2, THUMPD2, THBS1, SIRPG, GATA6, INSR, CBR4, DUSP6, UBC, PIGV, PLAT, CCL3, CAMK2D, IGF1, IGBP1, HGS, ACADM, TNFRSF1B, CAPN1, PLA2G1B, XPA, MPP7, STX4, CHCHD6, CACNB3, EXOSC1, DMTN, IGFBP5, HCK, SLC8A3, COPS7A, SPRR1B, TSPYL5, ATF4, VMP1, EXOSC6, APOE, AKR1C4, COL4A2, PSME4, XRCC4, UGT1A1, GOLPH3, NCKAP1L, GNG8, SUPV3L1, OR2A14, BBS4, STT3B, FASN, PRKCB, GSTP1, ZNF263, POM121C, ATG3, HGF, CACNB1, GATA3, PRKCI, HEXA, KIFC1, PLA2G4C, MUC17, TPT1, FGF2, THOC2, RPS27, E2F3, NTRK1, TNFSF11, GJA5, VWA3A, SYNCRIP, TSPAN14, HACD2, RRP9, PRPF38B, B3GNT2, VAV1, TTC3, PRPF38A, ACTG1, PRKCG, GALNT9, HTRA3, PRKG1, SOX18, FGFR2, TBXAS1, PRG3, CREB5, IFT122, H2BC14, POLR2F, PDGFA, MAP2K1, PSRC1, LTF, SRP14, MPIG6B, DAB2IP, CUL4A, ITGAM, MINK1, SOX9, PLB1, THOC3, NELL2, HIP1, TPPP3, SRI, MDFIC, OR4N4, PLPP1, PSME2, TP53I13, TAB1, TRIM28, FMR1, EIF4G2, TBC1D4, SESN3, MRAS, COG4, MLXIPL, GBA3, RGL1, SPAG9, PHAX, AVPR1A, GRB2, BAP1, ATP5PD, RAD18, CTSF, ZNF140, ETFBKMT, AMY2B, POLR2A, TPCN2, TRAPPC6A, COG2, MAP3K13, GDF9, GADD45A, CYP19A1, STMN3, RPTOR, PIK3R1, CDC45, TBC1D3F, CHD1L, TMED9, TRIL, HSPD1, UQCRH, HIF1A, MYDGF, TRIM25, BARD1, A1BG, FGB, PKIG, ARHGDIA, STMN2, PAF1, ELK1, SLIT3, POMC, AP2A2, IFNG, EFEMP1, ACADL, PLSCR1, SYNJ2BP, HESX1, PCDHB13, POLR1E, CYP27A1, KCNE1, AGMO, DLG1, JUP, PDGFD, UBA52, FFAR4, RTN4RL1, VAMP8, LYN, SIX2, VAMP2, TRPM4, GNB2, ACSM1, SCOC, RXFP3, PIK3CD, RPL41, NCOR1, CLDN18, CCL24, ICAM2, NLRP14, SPA17, SYAP1, CPLX1, DRD5, NDST1, NEFH, XPO1, PLK3, WDR6, DYNC1I1, PRKACB, PRKD1, RPA3, UCN3, PPP1R11, FZD8, ARHGDIB, RPS24, PPARG, PSMA2, CAMSAP3, MGST3, PIBF1, TMEM97, PLK1, WDCP, IFNB1, PLAU, COL27A1, NPFFR1, STRADA, TLR6, CLN5, EZH2, ADAMTSL2, OVCA2, EIF2B3, CCL23, DUSP5, ZBTB1, RBPJ, GABRR3, IL1RAPL1, CFL2, RHBDF1, ATG7, LGALS3BP, CDC42EP4, LEMD2, EGR3, MRPL20, COL4A3, KCNB1, STRC, DQX1, TSHR, NTRK3, C3, SMAD2, ZNF12, RASSF2, BCL2L2, PLCG2, ALDH3B2, CDC14B, CTIF, NRP1, MAOB, ISG20, POFUT3, MICAL2, OSTC, GML, ARFGAP1, ATF5, PDGFB, ATF6, PRKCZ, ATP4B, ATP6V1C2, FZD3, VPS35, ESRRA, MYD88, PSMB1, ARHGAP12, ADORA3, PRKCQ, INHA, LRRC15, MTDH, TAGLN2, SLC38A3, KATNBL1, PRKD2, HERC2, HLA-DRA, ENPP7, NFIB, ENO1, PLA2G4F, SIX1, RAMAC, SIRT1, JUN, SCP2D1, LIN7A, IGFBP2, SNUPN, LSM2, KRT13, SKIC8, SRR, PSMA3, SAMSN1, CXCL3, L3HYPDH, IL12A, SELL, HMOX1, ANGPTL3, FZD9, CCL3L1, ARSG, NGF, AAAS, TWIST1, BCR, PRMT2, ADAM17, GCLM, NUDT7, CPLX2, MAZ, EGLN2, TOMM70, MTSS2, GNB4, PHC3, PPM1D, LATS1, IER3, MET, CCL19, FBXL20, FN3K, ATP6V0B, TSPO, XRCC2, HSPA2, ACAN, RPS19, CDK5RAP3, PSMA1, RPL30, SERPINF2, WNT3A, INPP5B, GMFB, SPRN, CDH12, EPHX1, SETMAR, HOXB9, KRAS, LYPD1, AKT1, MED23, PTTG1IP, PLCB2, TNNC1, SCP2, PRR16, PKD1, PTGER4, CUL3, RPS20, TNNT2, CD14, HDAC1, BCS1L, CHMP7, KCNJ11, TSEN34, SH3KBP1, ESR1, MT-ND2, ALG2, LINGO2, SLC6A1, MARK2, RPS26, INPP5K, SS18, PGLYRP1, PPM1F, SOX5, AZU1, CPT1C, LDLRAD4, VEGFA, EDARADD, H2BC11, PRKCD, MUC20, DDB2, SIGMAR1, GFI1, OSBPL11, CSF1R, IL1B, HOXA5, EGLN3, DDX5, NTAN1, BECN2, ZFP36L2, NR1H4, WIF1, MARF1, ZFP36, MDM2, HDAC6, TRPM2, KDF1, CTPS1, CEP162, PSMA4, TNFRSF10D, MAPRE1

Column: DataSheet_1.xlsx-Supplementary_file_1-Unnamed_53
Caption: R-packages limma (28) and clusterProfiler (29) respectively. The gene set libraries for GSEA ( **Supplementary File 1**)  Gene set library for GSEA  Click here for additional data file
Genes (860): TTBK1, ARFGAP1, PTGFR, NTRK1, APCDD1, MAP9, GRB2, ACTR10, KCNE5, MAPK3, SNRNP70, PSMA5, LYN, FGFR3, ZNF16, CORO1C, SKP1, MTOR, SLC25A53, MAP4K5, HDAC6, DAPK3, PRKCQ, ABL1, HLA-DRB1, ELP3, SCN5A, MUC19, CCL5, LHCGR, CREB3L3, RLBP1, PARD3, HCLS1, GREB1L, CD180, GTF2H3, HEPH, TLR9, PDGFB, PRKCZ, PLPP5, ST8SIA2, FGF2, SRPRA, GLMN, PLK2, ALDH5A1, NKX3-1, GTSE1, NSMCE1, DOCK4, TNFRSF11A, TRAF2, IL23R, FGF17, NDUFAF1, ELK1, EGR1, CRK, PRR9, RIMS3, ACER1, NELL2, ZNF257, LMCD1, PSMD1, RPL5, RYR2, BEX1, RPL32, CHMP5, AIF1, ZBTB1, EHMT1, INPP5J, PSMD6, MMP12, TLR1, C6, CALR, ZDHHC9, ORMDL2, TNFRSF8, MTERF4, MAP2K5, FIS1, POM121L2, VAPB, IRS2, RYR3, KCNN1, SERPINB11, TRIM9, CEP41, RAP2C, XPC, NDUFA13, NCK1, SRPRB, UGT2A1, DNMBP, GLRB, WDR91, CYP2F1, CCL24, DMTN, PFKFB1, HSD17B3, XAF1, NUP62, SETX, TCF7, CCNY, VAV2, CCL19, EHD3, TDP1, TSPAN17, RMI1, SLC24A1, PRKD2, CYLD, CC2D1A, ADGRB1, TCF21, ZP3, STAT5A, RPS23, ITGB1, CTSB, ANXA3, PER1, CRLF1, PLPP1, CEP192, IFIH1, MRPL2, RGCC, ATG2A, THEM5, MED26, NOS1, RPS24, RPL10L, SELP, EPHB2, TRUB1, IL20, RPL3L, LGALS9, MLKL, RAB5B, DLG5, OR1G1, EIF5B, TWIST1, TRIM35, SSX2IP, CLCN3, MRPL46, CDK1, VAV1, EXT1, SLC2A5, ANXA11, MT-ND2, RAB8A, H2BC14, LAMB2, AVPR2, SCARB1, ARL3, NLRP7, F2RL2, CFTR, VAMP2, MLC1, RAB19, RANBP1, GPR37, IL1RAPL1, SLC35D2, VAMP7, VAPA, IL18, HIF1A, SMAD7, DENND2A, GSTM4, NUP188, HLA-DQB1, FSCN2, PSMA1, NECTIN3, MMUT, CSF1R, TLR7, MYO1A, MAGEL2, AGER, TBK1, PRKACA, MT-ATP6, MVD, RPL6, USO1, CCL20, NFKB1, SOX4, MYL12A, MCEE, RXFP4, MYD88, RAC1, PIK3C2G, CPLX4, BAZ1A, PLCB3, CLN3, SUMO1, RAB3GAP2, UBB, NR1D1, POLA2, WWTR1, CDKN2D, GP5, IVL, PRIMPOL, CIAO1, ARPIN, CNKSR3, PPP1CC, PSME1, GPR17, IFNB1, GABRR2, EZH2, PSMA8, RAB39A, RAB4A, DDIT3, CHRD, HNF1A, EYA2, ABCA7, EPB41L3, THBS1, JUN, PSEN1, FH, ADNP2, FGF18, PLA2G5, PELI3, GALNTL6, IFNGR2, CDH12, PLPPR1, PRKCG, ATF4, CTCFL, ANKUB1, FFAR3, TENT4A, IFNGR1, THOC2, GUCY1B1, PLAU, CEACAM1, BTBD2, WNT7A, ACSM3, NMUR1, KIFC1, RBMX2, HYAL1, IL1A, SYT13, RPS27, BECN1, CD44, CSTF3, PSMA3, LSM1, EED, PDE2A, TSC22D3, MMS19, TIMP2, DXO, GSDMD, HMOX1, CPNE1, DSP, CLDN5, RIMS2, ALDH3B1, RFXANK, ADAM12, EPHB1, TBC1D2, RAB3A, STK11, VDR, FASLG, WNT7B, GNB2, DOCK8, UBA52, TWSG1, MMP7, IFT122, KIF2A, GGT1, INS-IGF2, TAB3, MOV10, COG3, STAC, ROPN1B, RAET1G, ATP5F1E, HTR1F, PNPT1, FGF10, KAT7, CDKN1B, ITSN1, BTK, ACSBG2, CCNQ, ATP6AP1, STMN4, ATP5MC1, EYA4, PTGS2, BID, ABCA13, SMARCD3, AP2A1, TRPM4, CAMSAP3, MINK1, UQCRFS1, RNF121, COX7A2, NOTCH3, BMP15, SCOC, NLRP12, CD63, ATP4A, PLA2G1B, INS, VAMP8, MPHOSPH10, GATA2, TLR2, NR0B1, FABP2, SLCO2B1, ADRA2C, POLD3, OMD, KIT, HDAC2, AKT2, SLC6A9, CEBPA, ADAP1, GORASP1, PDGFA, EIF4E, ARNT, PPIP5K2, DAXX, ATP8B3, ZNF385D, PPP1R12A, TGM2, PSME2, SCAMP5, COG7, TIRAP, NUP107, GK2, ADRA2A, CRIPTO, TLR4, ANP32B, OXCT1, OR2J2, EIF2AK1, TMEM119, PABPN1, RNF14, ABR, PCID2, IGF1, HAUS4, VEGFB, MUC21, AGR2, PPM1A, CCL4, TRPC1, MCIDAS, PTGR3, PDGFC, SYT7, SORL1, HLA-DRB5, AP2M1, PRF1, POLH, GABARAP, YTHDF2, PLA2G3, SYAP1, SPI1, RHOD, RABEPK, IL21, AVP, ST18, SLC39A5, PLPP3, FKBP1A, SEC61A2, UBC, TNFSF11, RXFP3, PIAS4, CACNB4, PADI4, KCNV1, NLRP13, CHCHD3, FZD8, KCNB1, AAAS, TNFRSF21, DUSP1, CLPP, ATP13A5, BRINP1, CTTN, PLA2G15, OR7C1, PRMT1, CCNE2, CHADL, MYLK2, CFAP44, BLOC1S1, ALDH3A1, CHUK, GOPC, RAG1, CDH19, RNF111, TDRKH, FOXL1, WNK3, ABCC8, SRMS, PAXIP1, INPP5E, ATP8A1, DGUOK, TAOK3, EZR, PSMA4, LEFTY2, SEMA6A, PRR5L, IRS1, CCL18, KCNJ4, MAPK1, NEDD4L, PRICKLE1, UPF1, ERCC6, PSMB7, PSMB8, KCNB2, PLK1, PSMD5, HTT, DAB2IP, SRC, CHSY3, PLA2G4C, POFUT1, SLC8A1, SMAD4, IL12A, MACF1, THOP1, NCOR2, PRDX5, IRAK4, SLC17A9, PAK3, GATA6, CPA2, TPR, NPPA, P2RX2, LIN7C, NTRK2, LSS, DDB2, SCP2, IPO9, BAZ1B, BAG6, ZNF260, DDX55, VCL, KCNE1, ISY1, SIAH1, NOP53, PEX2, MAP2K2, CDKN1A, ARSL, MAP3K14, OPN1MW, PRKDC, MEN1, CTBP1, APOE, FCN3, TACR1, C1QTNF1, PRKCA, RHOG, GSPT1, MNX1, RGL2, RAB40AL, HOPX, GNB4, RHEB, ACADS, HEY2, CTNNB1, NCF4, GHRH, CDK7, RNPS1, INPP5K, ENO2, ANK1, SLC11A2, SMDT1, CREB5, PIBF1, NEK6, GRIA3, SNX18, EPHB4, TFRC, SORBS1, ACE2, GBA1, PLCG1, RB1CC1, SLC17A5, STRADB, PPARA, RAD50, SLC11A1, NME1, HACE1, CUL1, RHOB, ZC3H12A, CBL, GGT7, ATP6V0A4, MRPS14, PIP5K1C, BAK1, MTFR1L, H2BC12, CDH13, GAGE2D, GDF5, CFP, FAM162A, SGSM2, OPHN1, AMPH, KCNMB3, GCN1, SPON1, CLPX, BAG3, PDE12, GATA3, STAM, EPS8, CACNB1, CREB3L2, NRP1, GFAP, BDNF, SNF8, GADD45G, EPHX2, ERCC2, HSPG2, VSX1, PRPF38A, MERTK, RPS29, NFATC2, MKS1, FERMT3, H2AC4, PADI2, RAMP1, C5, ATP6V1H, FOXRED2, UCN2, EEF1D, UBASH3B, INSR, RPS26, OLR1, TAB2, PRKD1, UNC13C, PKD2, PDE1A, FCN2, DECR2, EEF2, PLSCR1, NDUFS7, TNFSF15, THOC1, GHRL, POP7, ANG, KRTAP5-9, RMDN3, JAG1, HACD1, SLITRK1, SLC6A8, TXNIP, FDXR, GADD45A, PICALM, PXN, KLF4, MANF, ARHGEF6, RAD9A, WRN, NEDD4, SETMAR, INHBA, NLRP2B, IKBKB, CALCR, HELB, ABL2, GRIA2, DDB1, CEP68, KRAS, SCN9A, APOA1, SMAD9, PPP1R9A, HCK, PRKCD, SLC32A1, ZKSCAN4, ASPN, PSKH2, FMR1, TM7SF2, B3GNT8, HRG, COL6A1, LAMTOR5, CSNK2A1, MAP2K3, TXK, RBBP5, WNT3A, ALKBH8, INO80, SLC19A2, GNG7, CXCL6, CCL26, SREBF2, PAX2, TRIB3, WDR35, CDC26, CYB5R4, PTGER4, KLK2, PIK3R1, CLIC2, MLLT1, FOSL1, SOX5, PGF, SDC1, FZD6, SSH1, CHCHD10, WDR45B, TBX1, TEX10, ANO5, CASQ2, CLIP1, TFIP11, NOG, DUSP6, GRIN2B, CYP27B1, CLEC16A, UGT1A1, RAPGEF1, IPO8, TRAF3, EIF2A, GMPR2, ALKBH5, FARSB, OXA1L, NMT1, HGS, CCDC88A, PSME3, CRH, UPF2, SULT2B1, LYPLA1, RPA2, SOX9, RUVBL2, LINGO4, KLK10, OAS3, CCT5, BARD1, KCTD13, IFNW1, KPNB1, RPS15, NR0B2, WDR48, USH1C, TPD52L1, FZD4, IFI35, NOTCH1, MUC17, LARP1, SLC27A5, UNC119, MT2A, STT3B, NFKBIA, GRPEL1, LSM4, WDR1, APOD, POLR2G, PLA2G4D, TBC1D3G, GNG12, NFATC3, INTS2, EPHB3, SUPV3L1, ICAM1, INSRR, ATG7, B2M, DSTYK, SNW1, HPS4, FZD7, POSTN, PPP3R1, KMT2B, TDO2, PLA2G4A, DHX29, HSPD1, DHFR, PID1, WNK1, SCARB2, PLK3, PYM1, ELL3, XCL1, PSME4, MLYCD, MRPS10, P4HA2, ARHGEF7, ANGPT1, ICE1, LTBP2, FGG, PRDX1, DLG3, PSPN, NPLOC4, FOS, LTBP1, TMEM97, ALMS1, NSF, AVPR1B, PPP2CA, CEP70, MRPS12, TTN, PCDHB12, H3C15, PPBP, ATP6V0A1, HCFC1, TAB1, H2BC13, EXOSC5, IRS4, SLIT2, GNB5, NODAL, RTKN, FBN1, PSMA2, SMPD4, THOC6, PSMB2, GLRX5, RAP2A, SOCS3, CCL22

Column: DataSheet_1.xlsx-Supplementary_file_1-Unnamed_54
Caption: R-packages limma (28) and clusterProfiler (29) respectively. The gene set libraries for GSEA ( **Supplementary File 1**)  Gene set library for GSEA  Click here for additional data file
Genes (877): CAMK2D, RAB7A, GBF1, SYT11, FGFR4, NDUFA13, WDR35, PSME2, PDHA2, TIMM17B, DZIP3, ABCD1, GREM1, H4C14, PPP1R1B, NEK6, CSNK1D, CUX2, ADD1, CCL11, GRIA3, MTERF3, EPGN, RHOBTB3, ZNF496, CBLL1, CREB5, CCL17, EHMT2, ANGPTL3, UNC119, INPP5F, FANCL, WNT2, CLCN2, KIF23, PSMD3, IRAK4, DEFB103A, SET, EPHB2, TFF3, PDE1C, TENT4A, RHOA, CDC7, NIT2, RPS27, NFKBIL1, PLPPR2, COPS7B, VDR, MUC20, PIK3R1, ANO6, PPP3R2, CDR2, TNFRSF1A, CLEC16A, UBA52, GOLGA2, FASTK, SH3D19, IL12A, RFC3, MMP2, FGF10, LYRM7, STRADB, CCL18, VAV1, CCL2, PTK2, RPA3, GFI1, RB1CC1, DOCK7, EYA3, MAP2K7, MRPL47, GMCL1, CARD18, DNPH1, ATP6V0A2, EPPK1, SYT12, MTOR, NRAS, F2RL1, PDE12, PLEK, ANK3, SPARC, ZBTB42, DDB2, PSMA5, NFKB1, DQX1, RPL5, AK9, CCL20, ARFGEF3, HEY1, TFIP11, ATP7A, CENPE, TUBB4B, ISG15, WNT7B, POM121C, EXT2, ITGAM, CMKLR1, PDGFC, SDC3, GADD45A, RPS25, UBE2J2, COL4A2, GSDMA, PSMD2, FGF13, TREX1, BCL2L1, OR2J1, TRAF6, H3-5, RAB3GAP1, JAG1, EGLN2, B3GNT7, RAPGEF5, BDNF, ACTG1, MRPL10, OR13H1, NTNG2, SOX6, MLLT11, SRPK2, DEFB1, OSTC, PRPF19, NPY, AGFG1, VPS26B, PSMA2, IRF2, XRCC2, GMFG, HCFC1, ROS1, RTF1, BAP1, TSLP, SCN11A, RAB9A, CSF2RB, CFC1B, FZD5, LTA4H, TP53BP1, CCL23, ADAM17, PLPP3, STAC3, CEACAM1, INSM1, ATP13A5, DOP1A, RGR, PROC, TIRAP, TTN, TAB3, TRIB3, CERS1, CDC40, PSMA4, H2BC11, IPO4, SMO, AMPD3, TNFRSF10C, WDR48, SCTR, XIAP, TNFSF13, TRIM72, PLK2, AP2B1, PRKCG, DPYS, NCK2, INTS8, TSPAN5, ATP13A3, EPS8L1, P2RX7, DNM1L, POLD4, CD1B, PLA2G4D, PDGFA, AK3, PLA2G7, P2RX5, LMAN1L, EDN1, APOE, KCNIP2, MRPS11, MUC19, PSMA1, LPAR1, CHMP2B, MYO18A, OR4M2, ACADM, SMPD3, BCL2L2, MDM4, GGT1, HTRA2, DERL1, CAMK1D, GJB2, PDPK1, RAC3, TNNT2, RPS23, KCNQ1, TCIRG1, IL22, PIK3AP1, CCNG2, TTF2, ATG5, CCNE2, LGMN, EEIG1, RPL6, RFXANK, SBF1, MANF, RAB7B, RPS27A, GADD45G, VCL, SOCS1, STAM, ADAM10, SGSM1, PSMA7, CEP41, BCAS1, FABP1, TNP1, MTMR14, PPARG, PHF20, PPP3R1, IL6, TAOK1, SMAD4, CSNK2B, KLK1, POM121, TXNDC5, RNF166, CTAGE9, ABCC8, PEF1, GSTP1, RPL36, ADAMTSL2, NPC1, XBP1, HPS4, CCR2, ART4, TRPM4, DVL1, NET1, GPAT4, UBB, PHPT1, PID1, ZBTB1, GBA1, AMACR, ATF5, TOB1, FGF8, RAMP2, FFAR2, SVIP, DNMT1, ORM2, BECN2, BMP8B, PIK3C2B, IRS1, KCNU1, SYNJ1, PYGL, HSP90AA1, UQCRFS1, SURF1, STAT5B, VAMP2, FAM13B, BRCC3, INPP5E, DGKQ, RAB8B, SOX8, ATP6AP1, BIRC6, VTN, FASN, JAG2, PPARD, HNRNPA1, MUSK, RPA1, PLPP1, PSEN2, ADH4, FGFRL1, NLRP12, MIP, GCM1, EIF4G1, OPA1, CERS3, DMRT1, CCDC125, MAP1S, NUP155, PDGFB, EXO1, PRKCQ, DHX9, CRB2, MMP15, NR2E1, VANGL1, SUMO3, MYBPC3, PRKCE, RAB4A, PIAS3, IER3, PPP1R9B, NR0B1, PRDX4, NR4A3, NUP153, MLF2, MMS22L, MUC5B, A4GALT, CARD14, NCAN, ARHGAP17, CCNO, ZNF263, TIAM1, ACAT1, NKX2-5, GIGYF2, H2AC1, PMAIP1, DAPK1, MRPS15, ATF4, CDH13, RIMS4, NR4A1, KRAS, ITGB2, ACTR10, PLCB2, TBC1D3D, CBY2, UVSSA, GLE1, IL12B, ARPC4, ZNF135, APOA5, ANXA5, MC1R, NODAL, SRP14, CDK5R2, PICK1, HAUS7, CALCR, RHOJ, CUL7, IRS2, EHD4, PPAN, ZNF268, AK2, BRINP3, MACROH2A2, DEDD2, GP5, GRM1, GXYLT2, ZC3H12A, POLR2E, CHAD, CAMKK2, CAV1, RFFL, CCDC141, PTK2B, UPF1, DUSP3, ARF4, ST8SIA4, PITPNB, MICAL1, SRC, AS3MT, POLR2D, CCL21, GAD2, ARSI, FRMD7, SLC24A2, MRAP2, RNF144B, RPS17, IL17RE, TIPARP, BACE1, GZMB, TMEM198, OXA1L, CMC4, NR1H4, PARD3, DTWD2, CYP17A1, FNTA, STRADA, ADGRG1, GSTO2, VAMP7, ATP6V0A1, VAV2, STT3A, GPIHBP1, CCDC22, PARP10, LYPD6B, VAMP8, ITGAV, ZNF451, EIF5, MAPK3, GPR149, CD63, EP300, PIK3IP1, MTRR, KLHL40, MEF2C, SLC8A1, ITGB3, FYB2, CFL1, LIPC, LPCAT4, PRNP, PSMF1, SMAD2, FBXL3, OBP2A, RPS26, CCL3, SVIL, DHFR, FZD6, GCM2, EMP3, UGT2A3, GGACT, SERPINB1, PYDC2, FZD7, EEF1G, FCGR2B, SCARF1, THOC3, DGKK, ADCYAP1, ETFA, PSMA3, BIRC2, SRGAP3, PRKD1, COMMD6, SOCS6, STT3B, IL10RA, WNT3A, BIRC5, TREM2, KRT34, PSMB7, RBL2, PPM1L, RBMX, SLC25A52, VAPB, CCL26, PLA2G5, AGR2, CORO1A, SLC38A5, UBC, ITGB1, MTO1, DHRS4, PRKAR2B, PRKD3, HPR, UMPS, CDKN1A, TIE1, EIF2AK4, SLC30A6, HTT, GNB5, KMT2B, BBS12, NPFFR2, KCNMB1, KCNJ13, PSMD6, GPRC5B, SNW1, ATP12A, MT1M, ESR2, CBFB, SCP2, LGALS3, RBL1, FZD9, ALDH1B1, ARL6IP5, CAPN2, FMN2, INSR, LYN, VPS26A, CYP27B1, AIF1, PLSCR1, SAP18, NUBP1, CRIPTO, GSTT2, STMN1, NR2F1, MINK1, SMAD5, RAD17, LTF, PLA2G2F, XPA, LRPAP1, CRYGD, GDF6, EIF6, ADCYAP1R1, PGA5, MYO10, BUD31, INPP5K, FGFR3, SPPL2A, ADRA2B, ASPN, CHST2, PRKCA, PSME3, DNAI3, NOTCH1, CDC42EP3, FLCN, EIF2S1, POLR2H, DDX4, GUF1, ABCA4, GRIA2, GOLGA6A, TAF9B, INSL6, ASIC5, CCT8, DGAT1, MPV17L, INHBC, PPP1R10, CLN6, SDC1, CAMSAP3, ITK, SIAH2, IFNGR2, ALG2, ATF6, FRYL, FOXA1, EHD2, NECTIN2, NHERF1, WAS, PSMA6, ITGB5, BMP7, STAT1, IGF1R, JTB, ATP2B2, TMEFF2, SRPK1, DACT1, LSM6, TOPORS, PLA2G4A, PLK3, GRB2, LLGL1, SFI1, SERPING1, CLN8, HMOX1, ANXA1, CBFA2T3, TACSTD2, LCE3D, BEX4, H2BC13, GTF2H4, KCNN1, IGFBP3, ABCC4, TPR, F2R, SBNO2, TELO2, RAB27A, PCBP1, ANPEP, NR1D2, BRAP, PCDHB11, THPO, STAT3, LSM1, NELL2, CRHR1, PLA2G4B, IGF2, NECTIN4, PLAT, NR1H3, POP5, ZDHHC23, CASZ1, CACNG7, RTN4RL1, STX3, FLI1, ZSWIM6, CDKN1B, PABPN1, EFCAB5, KDM4A, SORL1, CTTN, CCNB1, PGR, ODAM, CD40, HSPD1, SERPINF2, KCNMB4, TRIM40, PPT1, FSTL3, ATP8B2, RPL35, RASSF5, GSTM3, MIF, CYP2J2, PLCG1, NDUFAF7, KSR1, ANGPT4, CDC14A, KDM2B, CDC37, AVPR2, HIF1A, DZIP1L, JUNB, PDK4, FGFR2, ST6GAL1, GRIN2B, PLK1, MAP2K2, PTPRC, GATA1, RYR2, PWP1, C6, PEMT, SIX2, ENO3, ATP5IF1, ZNF136, CYP27A1, ZFP36, PFKFB2, CUL5, SNRNP70, ZNF335, CLRN1, PSME4, ARPP19, SEMA7A, CDK5RAP1, PRKD2, RNF135, DLG2, IFIT2, WNT10B, ATP6V1D, VASP, SYAP1, POLD1, SLC11A1, PSME1, CD247, ATXN1, COX4I1, LPL, VPS13C, IL6R, GIP, CEP70, TCF21, CEBPE, SYDE1, CDC6, PHKB, ANXA6, CLEC5A, MPC2, SMAD7, HYAL2, PLA2G4E, COL3A1, LRRC8C, KLF13, TRAF2, SLC38A2, PCDH11X, CEBPA, TREML2, SLC26A1, INTS1, MAG, MASP2, INHBA, VPS37C, FGFR1, SOD1, ZNF382, GOT2, SLC38A7, RAD9B, LRRC46, IL1B, SOX4, TSHR, TMEM109, PDE4C, LILRA4, PRKAG1, MEPCE, HABP4, CUL1, ADAP2, LEPR, NUP35, RLN3, RPS6KB1, BCAP31, VNN2, CFP, ATP13A2, TGFBR1, CARD16, HNF1A, OSBPL1A, TNFSF12, PITPNM2, BIRC7, VEGFA, GRIA1, NUP188, EIF4A3, PRR5L, CHMP6, NDST4, INO80, H3C1, TTBK1, PNPT1, TLR2, ABTB2, JUN, MAP2K6, FKBP10, LTK, LYZ, CCNE1, FMR1, PSMB8, HCFC2, MYO1D, TNFRSF6B, AKT3, RANBP17, LRFN2, AAAS, CDC42EP5, NFATC2, GATA6, LY86, TBCK, IGFBP1, PRKCD, BTBD1, CHUK, HTR7, CCL13, SLC30A5, PICALM, LEFTY1, RRM2, SRMS, EIF5B, CDK7, P2RY11, IFIH1, HYAL1, CD151, C1QTNF3, RIMS2, NKX3-1, JAK2, PATL2
